Source: Rummagene, which extracts columns of genes from supplementary tables. Genes are given as human symbols even where the study used another organism, and not in the table's order.

Genes (15): IL1A, IL1B, IRF1, TNF, KYNU, CCL5, IL6, IRF5, CD40, CD86, CCR7, CXCL10, IDO1, CXCL11, CXCL9
Column: 13578_2025_1447_MOESM2_ESM.xlsx-M1_signature-Genes

Genes (34): VEGFB, CD276, FN1, MMP19, IRF4, CCL4, CCL24, TNFSF8, CTSC, CCL18, LYVE1, CTSB, VTCN1, CCL13, VEGFC, VEGFD, CCL20, CTSD, VEGFA, CTSA, TGFB2, EGF, CLEC7A, CCL17, CCL22, WNT7B, TGFB1, IL4R, MMP9, FASLG, MSR1, TGFB3, TNFSF12, MMP14
Column: 13578_2025_1447_MOESM2_ESM.xlsx-M2_signature-Genes

Genes (28): HLA-B, RPL21, KRT15, RPL34, FTL, RPL30, EEF1B2, RPS13, RPS27A, CXCL14, B2M, HLA-C, FAU, RPL35A, DCD, TXNIP, RPLP1, MT2A, RPS4X, RPS3, RPS12, PFDN5, PHLDA1, C12orf57, IFITM3, RPS3A, RPL24, HLA-A
Column: 13578_2025_1447_MOESM2_ESM.xlsx-HFSC_Group0_signature-Genes

Genes (30): DMKN, TACSTD2, PDZRN3, HSPB1, KRT6A, KRT75, S100A11, PKP1, FABP5, KRT6B, CALML3, KRT6C, LYPD3, LGALS7, AQP3, KRT16, CCND1, DSG1, KRT5, GJB6, LY6D, DSP, APOE, TM4SF1, LGALS7B, HES4, S100A2, KRT14, KRT17, APOC1
Column: 13578_2025_1447_MOESM2_ESM.xlsx-EpiC_signature-Genes

Genes (29): SERPINB9, CCL3, SRGN, TLR2, MGAT1, NLRP3, CLEC7A, OLR1, PRDM1, OTUD1, P2RX7, NFKB1, SIPA1L1, STX11, ITGAX, HCAR3, PDE4B, PLEK, GPR183, CCL4L2, HCAR2, FCGR2A, ARL8B, IL1B, CXCL8, CCL3L1, KDM6B, ZNF267, IL1RN
Column: 13578_2025_1447_MOESM2_ESM.xlsx-M1A_signature-Genes

Genes (28): CD8B, GZMH, CD8A, GZMK, GZMB, CCL4L2, ZEB2, CRTAM, CST7, PLEK, CLEC2B, AOAH, APOBEC3G, CCL4, PRF1, CTSW, SLAMF7, NKG7, KLRK1, GNLY, CCL5, HOPX, GZMA, IFNG, SAMD3, KLRD1, XCL1, XCL2
Column: 13578_2025_1447_MOESM2_ESM.xlsx-Tem_signature-Genes

Paper: PMC12265327
